Paper: PMC3491949
Source: Rummagene, which extracts columns of genes from supplementary tables. Genes are given as human symbols even where the study used another organism, and not in the table's order.

Column: ehp.1205412.nxml--Unadjusted; ehp.1205412.nxml--Percent_difference_in_median_methylation_smokers_nonsmokers
Caption: during pregnancy and 18 mothers who denied smoking during pregnancy from the NEST study (**Table 3**)  Replication results from the NEST cohort for the 26 CpGs reaching epigenome-wide Bonferroni-corrected statistical significance (p < 1.06 × 10–7) in the MoBa cohort, and median methyla­tion differences by maternal smoking for MoBa and NEST cohorts, sorted by NEST p-valueGeneAHRRCYP1A1GFI1CNTNAP2MYO1GENSG00000225718RUNX1EXT1TTC7BHLA-DPB2
Genes (8): MYO1G, GFI1, AHRR, RUNX1, CNTNAP2, CYP1A1, TTC7B, EXT1
